Gene lists read by software from the paper's tables and supplementary files (Rummagene). Names were converted to human gene symbols, whatever the organism studied; row order is not kept.

Genes (7): ATP5PF, F2, F3, F5, F7, F8, F9
Column: pharmaceutics-17-00974.nxml-Table_1-FormulationCode; pharmaceutics-17-00974.nxml-Table_2-FormulationCode

Paper: PMC12389006
